Source: Rummagene, which extracts columns of genes from supplementary tables. Genes are given as human symbols even where the study used another organism, and not in the table's order.

Genes (8): SLC10A2, ABCB11, NR1H4, CYP7A1, FGFR4, NR0B2, CYP8B1, SLC10A1
Column: main.nxml-Table_1-Gene_name

Paper: PMC12147605
